Paper: PMC3371315 (part 2 of 2)
Source: Rummagene, which extracts columns of genes from supplementary tables. Genes are given as human symbols even where the study used another organism, and not in the table's order.

Column: nihms350140.nxml--Basal_A
Caption: and/or MB-453 cells with several binding sites being shared between the two cell lines (**Table 3**)  Potential FOXA1 binding sites in basal and luminal signature genes regulated by FOXA1Basal AANXA1ARHGEF9CD58FNDC3BJAG1KRT16LYNMGPPAMPRNPS100A2SLPISOX9TFTRIM2LuminalALDH6A1EFHD1ERBB3SPDEFTFF3XBP1
Genes (15): JAG1 TF ANXA1 LYN PRNP TRIM2 CD58 SLPI ARHGEF9 PAM KRT16 FNDC3B SOX9 MGP S100A2

Column: nihms350140.nxml--Basal_B
Genes (7): MALT1 FSTL1 ELK3 LHFPL6 DSE GLS PALM2AKAP2

Column: nihms350140.nxml--Luminal
Genes (6): ALDH6A1 ERBB3 EFHD1 SPDEF TFF3 XBP1

Column: nihms350140.nxml--Unnamed_0
Genes (21): S100A2 TF CD58 TFF3 XBP1 PAM EFHD1 SOX9 FNDC3B JAG1 KRT16 ERBB3 MGP SLPI LYN PRNP ARHGEF9 ALDH6A1 ANXA1 TRIM2 SPDEF

Column: NIHMS350140-supplement-12.xls-MCF7-T47D-SK-453_Down_Common_xl-Supplementary_Table_5_Luminal_Signature_Genes_decreased_in_all_four_cell_lines_MCF7_T47D_MB-453_SKBR3_with_knockdown_of_FOXA1
Genes (383): MYL6B GALNT10 SSNA1 AFF1 NCS1 ASH2L ECI2 VMA12 MSH6 ALKBH3 DTX3 EOLA1 SOAT1 ODF2 XYLT2 FBXO45 FANCD2 CHST14 ITGB1BP1 RBM41 GPR160 NMB ZBTB4 BDH2 EXOSC3 EBP BAZ1B TFAM SNX24 TK1 STIL FBXL6 PRR7 APH1B OPN3 PRORP IMPDH1 SMIM14 ATP5MK RALGDS GINS1 CHD1L NUCKS1 RNF114 CASP6 RPS2 CTDSP2 ST6GALNAC2 HMGB3 MLLT6 CCDC134 WDFY2 ANXA6 PFDN5 SEPHS1 ERCC6L GATD3 VMA22 IGHMBP2 TCOF1 RAPH1 SYNJ2 KYAT3 CEP41 FOXM1 NAB2 LRFN4 CREBBP PLEKHS1 SCAMP1 NRGN NAT10 DLX4 CBX3 TRAF5 FAM13B DENND5A MAP3K6 GPX8 ZBED1 TGIF2 RANBP9 SRRD RAD17 ZHX2 DEK RFT1 FKBP5 RCN2 GPD2 PEF1 SEPTIN7 BLVRA TNFRSF10A CHMP7 CXCR4 DUSP16 FBL PIK3CB VMA21 HMGB1 ORC1 TOR1A MTMR1 LGALSL CHML GRB10 UROS JADE1 GNAS SEC13 MTDH FUCA2 NRAS RBMX2 TM6SF1 IKBKE ACOT7 BLOC1S5 SPTLC1 GTF2IRD2 MAPKAPK2 DSTYK HSD17B12 TLNRD1 GNB1L PPP4R3A PPIL4 TRIB3 TSEN15 UGT2B11 ESRP2 TMEM109 ISOC1 SLX1B PPP2R5E ASPSCR1 DCUN1D5 IGFLR1 ANKRD20A1 ZDHHC17 CENPH SURF4 PSEN2 REPS1 TNRC6C MCM6 AGO1 MRPL18 TMEM237 SUB1 CPT1A TIGD7 H1-10 PAPOLA MMAB F12 PLEKHG3 BLOC1S6 MRPL30 PRELID2 LARP1B PROCR SALL2 CORO2A POLB EIF1AD UBE2S RRP1B LDLRAD4 CTNNAL1 ERLIN1 E2F3 HDGFL3 CCND1 SNX21 TMEM106C H3C14 CDC45 PREX1 NAXE MLX PLAC1 ASAP2 EBF4 TRIM32 HDGF NEDD1 MAX HMGN1 CDC42EP2 NOP56 ELK1 CTDSP1 PLCG1 MAPK1 COLGALT1 CHPT1 HYAL2 ARHGEF16 INPPL1 GNB1 UBE2Z BCL9 KDELR2 AP1M1 DRC4 PSIP1 ABCG1 CDC6 CHRAC1 RTKN2 FAM131A RPL7L1 SPECC1 FOXK2 RNF8 THUMPD1 TUBB BOD1 CMBL ESD KNL1 CLPP SPDEF STAU2 C1orf53 COL24A1 EFHD1 ZBED3 KIF14 MTMR2 NUF2 PEX19 CDC20 NT5C3B SGSH TERT HNRNPA1 SORD ZNRF1 CD302 GNPTAB HIPK2 LIG1 IGFBP5 PLEKHH3 HLTF MPI SOCS3 RPP25L KAZALD1 SLC24A3 TCEA2 RHOH LMCD1 SRCAP TTC3 STT3A RAD23A ITPA GTF2I SUV39H2 XBP1 THOC6 TSPAN13 NEK2 CCNF ABI2 PACSIN1 ANKRD39 CCNA2 CACNA1D TCEAL1 ATP2C2 ACTB RAB35 ANG HBS1L SSH1 SCD C3orf52 TRIM14 STK38 ZFHX3 NTAQ1 TCF3 ARHGAP19 CCDC117 CDC26 TRAIP PPP1R13B NUP58 CERS6 LRRC45 HOOK3 ZNF639 EPHB4 NSFL1C DMAP1 RTF1 HES4 ERG28 GOLT1A PI4KB SMUG1 TIMM29 ALDH6A1 MAGED2 NAPG AMD1 DCP1A PREB MPDU1 TACC3 MYL3 OBSCN SLC25A17 SEPTIN11 LOXL1 MACIR CCDC28B BPTF RNPS1 TUBA1C TYMS PCGF5 PIMREG MINDY3 AREL1 NCAPH2 ZNF428 SUPT20H TALDO1 DRG2 TPRN MEX3A CYSTM1 DNAJC9 MRPL19 GTPBP3 FARP1 CEP55 CDT1 EMC6 CREB3 ATP8B2 CEP68 NDE1 KBTBD2 WIZ CHEK1 DENND4B SNU13 FAM120AOS NUDT16L1 FOXP1 UGT2B10 NMU AGO2 H2AZ2 SAP30 MACC1 BEX3 POLA2 ABHD10 ATAD2 NDUFC1 ROBO3 OLA1 C1orf210 DNAJA4 ZWINT ZWILCH ZBTB8A MRPL41 CTDNEP1 MCRIP2 NOL9 CCT7 SLC2A4RG MRGBP NLE1

Column: NIHMS350140-supplement-16.xls-Sheet1-Supplementary_Table_9_Gene_order_on_heatmaps_in_Figure_S3_Charafe-Jauffret_et_al_2006_Genes_are_listed_from_top_to_bottom
Genes (293): TBX3 CSRNP2 DIP2C SLC35A1 CIRBP PLXNA3 SOX13 ENTR1 INHBB SFMBT2 ATP8B1 SLC26A11 LUC7L3 CFD MAPK9 FRMD4A LCOR ADCY6 SLC4A8 GPR160 ATP6V0E2 KDELR2 SLC16A6 CRNKL1 CERS6 FGFR4 SYCP2 KIAA0040 TMBIM6 LNX1 INPP5J POLE F7 FAM234B ZNF398 TTC3 PLEKHH1 DUSP8 SLC37A1 SH3GLB2 DLG3 HK2 SMARCC2 AVL9 MYO5B CACNA2D2 SCUBE2 TOMM70 LZTR1 BCAS1 PCK2 XBP1 STRBP PRLR GP1BB PPP1R16A RAB40C MGRN1 DNALI1 TBC1D16 CREB3L1 KCTD15 BLNK NDUFS8 ARFIP2 TTC6 FKBP4 SECISBP2 TJP3 TSPAN15 C14orf132 ARHGEF26 PDCL3 TSPAN13 ASTN2 CXXC5 NME3 AR SLC25A29 CCT6A EMP2 CTXN1 RHPN1 ZNF444 NUCB2 RALGAPA1 NPDC1 TGFB3 HPX LLGL2 TOB1 STARD10 ARF3 GTF3C1 ERBB3 FRS2 MYCN MYB ENPP1 RAB11FIP3 MGAT4A HPN ZNF84 CACNB3 CA12 SLC44A4 PCBP2 UAP1L1 GGA1 LARGE1 CERS2 RND1 NACA PTPRF DEGS2 RHBDF1 C9orf152 ABCA3 SPTLC2 DEPTOR CHN2 ASB8 FOXA1 TFF3 LFNG RALGPS1 AGR2 MAPT TMEM229B KATNIP USP3 TTC39A TTC9 TC2N SRRM2 PPP2R2C ABHD11 MLPH RGL2 ELOVL2 EVL BCOR ARID2 CRACD POMT1 MYEF2 RBAK HID1 ELL3 CDC42SE1 TRIM3 MEGF9 AFF3 SLC24A3 DOP1B GALNT6 LRRN1 GGA3 NLK NHERF1 GART TESK1 PI4KA ASH1L PYCR1 LMCD1 BAZ2A USP7 GSPT1 ABCG1 STRADA POGZ RAB3D HMGCS2 ZNF12 ATP6AP1 ZMIZ1 VPS72 EPN3 PCP4 HMG20B RDH13 SHTN1 ZFYVE16 SCYL3 MYO6 PGGT1B ABHD12 GSE1 P4HTM RSPH1 SPDEF HIP1R SERF2 FZD4 CREB3L4 CAPN9 KIF12 ANXA6 RNF103 RABEP2 CNNM3 GGCT KAT6B ARFGEF3 DENND4B SLC38A1 TLE3 ULK1 PREX1 TBL1X DACH1 CACFD1 SLC1A4 LRP3 ADGRB2 ENTPD8 ANXA9 PRRC2C VIPR1 CAMSAP3 CLSTN2 TFF1 KDM4B SIDT2 SEC16A DDX42 ELAPOR1 DNAJA4 IVD SPMIP5 UBN1 ZNF467 CADM1 CACNG4 ANKRD30A GPRC5C ESR1 WFS1 INTS15 TMEM268 MCCC2 MAGED2 DDAH2 GARNL3 SLC7A8 ACVR1B ZSWIM8 SHANK2 DAAM1 LARP4B CTNND2 SOX12 PBX1 CYB561 TRPS1 BPTF HNRNPA2B1 ICA1 KIFC2 ISG20 KLF2 NECTIN2 CCND1 MDM4 SNX27 CACNA1D EIF3B NUDT4 DENND1A CISH ZNF74 TGIF2 GAMT PATZ1 ZNF24 MIF4GD KRT19 DNAJC1 RHOB CEP350 ZNF296 AP1G1 EPS8L1 GATA3 RUBCN USP42 RAB17 PRKAG1 SLC2A10 SYNGR2 KIAA0232 RUSC1

Column: NIHMS350140-supplement-16.xls-Sheet1-Unnamed_1
Genes (402): HOXA1 RIOK3 FSTL1 SPATS2L HTRA1 GJB3 ABCD3 DCBLD2 LY6K STAT4 KPNA1 ZBTB16 COL8A1 FGG NCK1 MAP4K4 PDZK1IP1 FOXQ1 CARD6 PTPRM RUNX3 EMP1 DST DPYD PPP1R14C CFL2 IFI27 HP1BP3 CALD1 ALDH3A2 ANXA8 RGL1 COL4A2 GPX1 FRMD6 PTK7 COPS8 SLC6A15 HOXA3 MBNL1 DCBLD1 NNMT EPHA2 FMNL2 KLHL29 CCDC28A DNAJB4 DSG2 ADM ETS2 ETF1 IGFBP7 CAVIN3 HLA-E PSMB9 PERP DOCK5 KRT15 ETS1 BICD2 ANXA2 CHMP1B EVA1C CLIC4 RGS20 TMED5 YAP1 MFGE8 CRYAB VAMP3 KRR1 MMP14 RGS2 IFIT3 TWSG1 NMI IRX1 SRPX CRK AXL MME BTN3A3 FKBP1A FDFT1 RIPK4 CFLAR GLIPR1 CYLD IL1RAP NAMPT ATP1A1 OSBPL3 ADRB2 ANTXR1 GALNT2 GSTP1 KRT6A SLC16A1 ERAP2 FXYD5 NDEL1 ARAP3 LAMB3 SCHIP1 SFN COL4A1 OGFRL1 IL1A AMD1 KLF5 SNX7 ITM2C FST IFI44 OSBPL9 PKP2 IGF2BP2 FZD6 TLE4 YBX3 TGFBR2 CTSC STK17A EHBP1 NOB1 GAS1 RALB NDFIP2 KLK5 CBR1 ARHGEF28 SP100 IL7R FHL1 PPP4R1 RBMS3 SPRY2 ITGA6 IFI16 PSMB8 CYBRD1 YBX1 ELL2 FAM171A1 PLAT AKR1B1 DEPP1 CMPK1 LYN DSE WDR1 LAMA3 IL18 SACK1D GNG12 CLMP KRT5 UBE2E3 TAX1BP3 CAMTA1 F3 TNFRSF10D LUZP1 ADD3 TP63 CCDC88A SKAP2 CSNK2A2 CRIPT FOSL1 BIRC3 NT5E CD58 MYO1B RBMS1 TWIST2 ARPC2 ATP10D ITGA1 PI3 ATP1B3 LAMC2 ITGB1 NFE2L2 FBLIM1 PM20D2 ARHGAP23 DSG3 HOXA5 PHLDA1 SLC49A4 MPZL1 GFOD1 CDC50A CAVIN1 CXCL2 ITGA3 NUDT15 EXT1 VSNL1 TNFAIP8 LIPG MT1X CASP1 S100A10 BTN3A2 PGM2 FSCN1 RBM7 KRT6B PSAT1 MAML2 GART SIRPA GABRE SOAT1 SERPINE2 SLC9A6 MDFIC AKR1C1 TUBA4A INPP1 LBH TNFAIP3 PLSCR1 ICAM1 ZMYM6 KRT14 DCTD BMP1 PRKD3 IRS2 PTGS2 SLC25A37 AKR1B10 KLK10 ADORA2B EGFR RRAS2 PALM2AKAP2 KRT17 DSC3 EREG OSMR B3GNT5 C1R PKN2 TRIM29 SLPI GPSM2 SH3GLB1 TLR2 TRMT6 PTPN2 CASP4 ELK3 SLC1A3 PARP4 NRP1 MICALL1 ANXA1 DUOX1 RHBDL2 YES1 NUP50 CAV2 MT2A ANXA3 PLAU MSN BIN1 RND3 GBP1 BNC1 RPL5 MBNL2 TOX2 MT1E NSFL1C ARHGAP5 CFB SACK1A IFNGR1 CD109 RGCC GM2A ADA AKR1C3 KIRREL1 MDH1 IGFBP6 CCDC80 TBPL1 P3H2 TMEM245 RAC2 CDH13 MT1G AKT3 CXCL3 CAV1 CD44 ANKH ITPRID2 SOX7 GTF2B TGFBI FERMT1 GNAI1 SNAI2 INHBA SCPEP1 EMP3 KRT16 B2M HIF1A ALDH1A3 NAV2 LOX UPP1 CHST3 MET AGPS NAB1 PDGFC NR3C1 TGFA APOL6 SFRP1 IFITM3 PHLDB2 MTMR2 FGFBP1 LAMC1 HRH1 GNA15 RBFOX2 PIK3CD FAS SH3KBP1 CEBPD DGKA COTL1 MMADHC ZDHHC2 CDC42EP3 TRIP10 PRNP HMGA2 PLS3 S100A2 PXDC1 TRIM22 LOXL2 CCNA1 CHST6 PDP1 SDCCAG8 SERPINB2 MYO1E GBP3 ACTN1 STAT3 SRI JAG1 TKT PLA2G4A RALBP1 C3 BMAL2 SERPINB5 CDK6 FAP MT1H SGK1 ANXA4 CDH3 GPM6B CD59 F2RL1 SRPX2 SPTBN1 HSD17B11 MPPE1 TAP2 CDCP1 NFAT5 STAMBPL1 TBC1D1 FGF2 CORO1C CD14 BTG3 SVIL KIF1B PNLIPRP3 SAA1 ASXL1 C1S DMD SMAD3 IL15

Column: NIHMS350140-supplement-10.xls-MCF7-T47D-SK-453_Down_SK-453_xl-Supplementary_Table_3_ER-negative_FOXA1_signature_Genes_decreased_only_in_MB-453_and_SKBR3_cells_with_knockdown_of_FOXA1
Genes (168): CAMK2D CYP51A1 UNC119 FAAP100 LNX2 ACSL3 UBL4A LARGE2 NPR3 LAPTM4B SYNGR2 GSPT1 SLC1A5 NAGPA KLC1 PSEN1 TNS3 GAPVD1 UBE2Q1 TP53INP2 SGTA PWP2 PPP4R1 MRM2 RUNDC1 ZNF787 STAT1 SNURF VASP GNA12 CAMK2G STX18 WIPF2 RHOT2 PLEKHF1 ZNF225 STAG2 YBX1 USP10 AJUBA NTMT1 LARP1 CMTR1 GASK1B ATAD3B TOR1AIP1 MTHFD1L ATXN2L MIDN ACLY ZNF827 TJP2 VWA8 LPCAT1 MAPK1 TOB2 BDP1 ZNF711 MACO1 ZMYM2 SCAMP3 MPC2 HSPD1 HNRNPC RAC2 RBM11 MED29 BMF PTGR1 SMAD7 NSMF DUSP22 ELMO2 TRIM25 DDX42 PEX5 DCAF5 UNC45A GRINA BRD2 ARPC4 PCCB DIXDC1 FBN2 PHF20L1 ZNF507 PTPN13 GDPD5 TIMM44 SHISA5 SAMHD1 GART SLC16A10 COPA PVR DHCR24 ELAPOR2 SPIN2A ZNF613 AARS1 SEC24D TMEM39B UAP1L1 DHRS13 EIF2B5 HNRNPK FYTTD1 FAM53C HSP90AA1 CDK9 TADA2B TGFB3 RNF213 TMEM8B IL1R1 CAB39L SETD5 PRR15 ARHGAP35 GSDMD N4BP1 SLC7A11 ZNF410 LRIG2 FAM50A EIF3A WDR55 THTPA SURF6 COL9A2 MBOAT2 ZC3H11A LTA4H PLCB1 TUBB2A SNX25 PCYT1A TRPV6 EXD2 SLC37A3 SHARPIN STARD3 TXNRD2 BTN2A2 FAM131A DCAF6 ZNF160 RBM25 TTI2 USP48 RAB7A ZNRF1 EIF2AK2 RAB5C FOXA1 VCP MARK4 ZNF365 SENP2 ZFP64 TRAF4 PNPT1 LRRC73 TBL2 ANKS6 SEC22C MYD88 EPS8L2

Column: NIHMS350140-supplement-8.xls-MCF7-T47D-SK-453_Down_MCF7-T47D-Supplementary_Table_1_ER-positive_FOXA1_signature_Genes_decreased_only_in_MCF7_and_T47D_cells_with_knockdown_of_FOXA1
Caption: signature”. Gene lists for each transcriptome, decreased and increased upon knockdown, are provided in **Supplementary Tables 1**
Genes (749): DDX11 POLD1 GPX8 LMNB2 H2AZ2 VPS29 TNNI2 PRELID3A SLC47A1 CENPE SLC1A1 IMMP1L CRCP CENPW SLC36A4 STK24 COQ7 TYRO3 USP35 TMEM223 NLRX1 TNFRSF25 RBMXL1 MYLK2 RASGRP1 OLFML3 ZNF572 IMMT H2AC11 KIF24 MRPS10 RTKN2 CDC42EP1 FZD4 PCDHB13 MSMB TRIM59 TTF2 COL1A1 FBXO5 DSP MTHFD1L ALG13 RAD51C MANEA CKAP2 RAD21 RBM24 ACTL6A TEDC1 TMA7 PEX13 PCDHB8 CLCF1 ASF1A POLR3K BORA ZNF493 SGK3 MYBL1 DOCK11 SORD KCNK4 HIP1 ZNF395 FANCD2 NUP62 C5orf34 NBPF1 HNRNPH3 MDFI CENPK INIP PARPBP TTC33 DHX33 MZT1 GCFC2 ZNF367 SLC16A3 LRRCC1 SOX4 RILPL1 MED30 CXCL12 EGR3 ZNF165 CHST8 ANLN HAUS6 FA2H ARHGEF7 TFAM DPH3 SIGLEC15 TYW3 BIRC5 SLC4A10 CNOT6 NOSTRIN TXNIP HADH HASPIN H4C11 ECT2 PDGFRL DUT CALCR MLLT10 RFC4 SKAP1 MYLK KIF11 DTWD1 ZNF430 SLF1 ZNF100 WASHC3 NECTIN3 RLN2 SEC31A ACTR1A VPS50 CENPA PPP3R1 SDR16C5 BUB1B ABL1 MRPL23 ZNF587 FAM24B SLC39A4 PEMT ABR SMCO3 DGCR8 ASPM RACGAP1 NUP37 IL17RB BRCA1 RHOF PAQR4 TPM1 COQ3 ZNF462 FKBP3 PRR29 SMPD4 PSMA4 HNRNPA1 SPIN1 TPBG LOXL3 HUS1B CSTA POLQ SRGAP2C CHST7 USP1 WDR90 APOC1 ALKBH2 DMKN KRABD3 ZBED5 TTC39C STMN1 COX20 CCNE2 ING5 SLC22A4 NEURL1B CLASP2 SLC30A6 AMD1 BCORL1 CWF19L1 R3HDM1 MRPL43 ZNF738 H4C12 TSPAN9 HMGN2 EZH2 RBP7 TMEM97 OGG1 MELK INPP5F ESPL1 TOPORS PROSER2 ATAD2 SPINK4 ESR1 TONSL MBD3 LRR1 VEGFA RSRC1 MRPL47 CRKL CASP8AP2 ERMAP PHB2 TMEM64 PGR CDCA8 TXNDC15 MAPKAPK5 DDB2 DLGAP5 MKKS GLA MTHFS AGAP2 RAB3IP SPEG PMAIP1 PPP1R1C EXOSC2 CDC25C UBE2S YWHAQ NSD2 CIP2A C2CD3 RDH14 MFNG IFI27L1 ZNF592 TMEM68 PRH1 MTFR2 RESF1 PPP2R3B MTCP1 HOPX ZNF519 SORBS3 CFAP418 NOP56 TNS4 MNS1 RAB30 H1-3 NEK3 TEDC2 H2BC11 DHFR2 BEND3 SLC2A4RG METTL5 POC1B UCHL1 MRPL33 ASPH LZIC CALML4 RPL39L DNALI1 UBR7 RAD51AP1 INPP5E PYDC1 EEF1B2 RMI1 CEP85 TUSC1 TIMM8A FANCA CCDC170 ACBD3 PRTFDC1 MEGF6 MAGI3 TIPIN H2AJ CCDC117 CENPP CEP152 STARD13 TPGS2 STARD10 ARHGAP33 GARNL3 HMMR B9D1 GEMIN6 GRB14 ARHGAP11A BOLA2 ZNF438 ABCB4 HROB CHAC2 PHLDB1 HP1BP3 TFF3 CKLF CARD9 PPP6R1 CARD10 TPX2 RUMY4 KNTC1 CCDC88C COPS9 ZNF518A ASGR1 GPC6 DEPDC1 SPINT1 ARHGAP19 SIAH2 NDC80 CDCA4 ADCY9 MARCKS CACNA1H KIAA1549 MMP25 CGGBP1 EMG1 PRDM10 POLD3 TK2 CYP20A1 CDCA3 ORMDL1 ODC1 FAM20C ARIH2 CTPS2 CENPQ MCFD2 PTGR3 COMMD4 DTWD2 CCNB1 POLE2 G2E3 SNX5 KNDC1 RILP FBL YBX2 MMS22L PIM1 FANCI AFG2A KATNAL1 CDCA2 AGR3 MMP9 ATG10 LSM1 RAD18 PTTG2 IFT25 RABGGTB GINS4 LPAR6 PRPH SLC25A40 CENPM PRR11 DNMT3B OGFRL1 H4C5 SGO1 FASTKD5 SLC52A3 ERCC6 CKS1B MRPL52 TOPBP1 PDSS1 MCMBP NASP EMP2 HNRNPA3 PRKD3 CUEDC2 HOXA10 HMGB2 EFNA4 HAT1 ITPK1 CGREF1 RPS20 AKNA GGH MAP3K6 SPAG5 WDR62 MSH2 KIF20B CCDC74A TIMCC SYK EXOC6 MIS12 HCFC1R1 ACOX2 FAM204A ANP32E H2AZ1 PTEN SYT13 DPYSL2 DEPDC1B MIS18BP1 DOK1 CPAP POLA1 PPARA TMEM18 CDC7 TGM2 SSTR2 NUP88 BICD1 FAM149B1 HINT1 ESCO2 NXT1 HEY2 HSD17B11 CKS2 VAMP2 INPP4B NUDT1 E2F2 NR2C2AP MREG CCDC138 TSKU SUSD3 SIMC1 NSMCE4A STAU2 FOXRED2 TFF1 KIF2C CIT OBSCN RSPH9 SSU72 PRC1 ARL3 PTGER4 SIPA1L3 REEP2 SKA1 GEN1 KLK10 PDZD8 GINS2 ART5 TIMELESS COL5A2 ZNF311 MAPK1IP1L CGNL1 USP51 PIF1 OR8G3 UBE2T NETO2 AURKA METTL6 NEIL3 UCK2 MICU2 HPS6 SKA2 ARID2 PBX4 DBF4 EPN2 SYCP2 LRRN2 SHCBP1 SPON2 EMID1 RECQL4 GREB1 ASAH1 SLC45A3 TMEM109 CBFA2T3 TBX1 TCFL5 RDM1 TBC1D31 ARL11 IL27RA OIP5 PDLIM3 NAGS SEMA3B TDP1 CPPED1 MRPL16 TUBB6 MCF2L VCX TCIRG1 C1orf21 CHN1 LRP1 BCL2L12 MKX CIB1 MRPS18C TPRKB KPNA2 MMGT1 FANCB RPS21 SLITRK6 CIBAR1 TCF19 RFC5 FIRRM PLEKHG2 TBC1D16 DCK PTTG1 CNIH4 RIPPLY3 PLK4 FMN1 JAK3 PTBP2 GDF1 TMEM270 ADCY3 MRPS22 CEP128 GSTO1 CEP170B CSNK1E MOCS1 TMPO GPR68 OLFM1 MCM8 PRG2 BLM DIAPH1 EXPH5 ZNF93 KNL1 DTYMK SLC25A24 LIMS3 CCDC25 TUBB3 THBS1 SUMO1 PDZK1 XRCC2 CENPF CRLF3 CAMK1 TMEM126A ZNF619 TMSB15B ZBTB45 KCTD3 SIKE1 CENPL RRM2 RAD54B SLC25A18 MPST PRR15L TBC1D2B PPT2 H2AC12 HIPK1 NHSL1 RTTN RLN1 IFT81 TMEM38B FADS2 ZMYM5 CDK5RAP2 ARHGEF18 PHLDA1 SACK1D TROAP DENR CORT DHFR PLEKHG4 CPSF6 DEPDC4 TMEM107 RIMKLB SPDL1 UGGT1 PPRC1 IL23A C3orf18 NKAIN1 RBL1 RGS12 GNPNAT1 IPO11 FANCG ING2 CDCA5 PRR3 KIF18B HAUS4 SETD6 UBA5 NDC1 DYNC2I2 C6orf141 KCNF1 SASS6 ARL6IP1 KIF18A RNASEH2A KGD4 SMIM11 VRK1 RANBP1 OARD1 NAIF1 FANCL AFG1L EME1 TICRR XRCC4 DONSON ZSCAN2 UHRF1 C1QTNF2 TSLIG1 TEX30 CDH1 IGFBP4 RFC3 MACF1 KIF15 WDHD1 H4C4 HNMT USP6NL DDIAS CCDC74B SLITRK4 BRIX1 KCTD6 GAS2L3 MSL2 HS6ST1 NOD2 TCOF1 ADGRV1 AIDA CENPI RBBP7 MRM1 ITGB3BP SPATA13 CELSR2 PLK1 LAPTM4A MDK SLC10A3 CACYBP OLFML2A YEATS4 MTHFD2 NAP1L1 CBR3 DHRS11 PFDN1 H3C6 HOXC12 STAG3 LOC389831 PCNT ZBTB2 TMEM25 CFAP36 RBBP9 FAM221A FGFBP2 PRIM2 CHTF18 NT5C2 MED1 ATXN7L1 FIGNL1 FANCM AMZ1 ZNF107 MPPED2 DOK7 NEIL1 FAM222B TMEM121 PCGF6 FAAP24 PALM ZSWIM1 WDR4 TMLHE MBD5 SAAL1 ASCL2 B4GALNT1 PSIP1 HACD3 BRI3BP EXOC5 CENPU CMC2 TAF15 SRGAP2 BRCA2 RPAP1 BORCS5 INF2 PIAS4 SGO2 MDC1 SLC27A5 CCNB2 LSM5 FKBP7 MUC7 DNAAF3 TUBGCP4 XAGE3 POC1A HDAC8 MORC4 CIB2 VCX2

Column: NIHMS350140-supplement-13.xls-MCF7-T47D-SK-453_Up_Common_xls-Supplementary_Table_6_Luminal_Signature_Genes_increased_in_all_four_cell_lines_MCF7_T47D_MB-453_SKBR3_with_knockdown_of_FOXA1
Caption: confirmed decreased FOXA1 protein levels (Figure 2A). Gene expression was quantified by microarray analysis 3**6**
Genes (491): KLHDC10 TRIM23 TSEN2 GNRHR ZNF12 CREBZF GEMIN5 ZNF862 TCTA BMPR2 ADAMTS4 TUBA4A TMBIM6 ZNF14 ANKRD46 CTSB LEPR WHAMM LPIN1 PLD1 MYO1E RSL1D1 CPSF2 ATF6 TPK1 SUPT4H1 TPD52L3 SAP18 RSRP1 CCDC6 ITGB1 GRB2 MAOB CREM MAN2A1 PPP1R13L UBQLN2 OSTM1 TRIM35 DIAPH2 LRPPRC ZHX1 JMY CYP4B1 ARAP2 RUBCN FSTL5 ARHGAP18 ATP6V0E1 SLC49A4 VAPB CDC23 OR1E1 ETF1 SLC66A3 CALCOCO1 RHOU SERINC5 AHCYL2 TBC1D5 KLHL24 AEBP2 CNEP1R1 HAVCR2 ZFAND6 FHIP2A SNRPB2 CDKN1A TMEM254 IFT70A LZTFL1 TBC1D3F TMX4 PHIP TINCR MFSD1 PDXK TOMM20L BRAF HBP1 UHMK1 TRAF6 RAB40B FITM2 QDPR PEX12 SNRK YME1L1 RSAD1 MAGT1 SLC6A13 NEXN CCDC82 PLPP3 RASSF3 LRRC57 TRMT13 WFDC10B BBS1 HSPBAP1 FNTB AGAP4 KIF1B ZNF75D PCDH1 LENG8 PARD6B BAIAP2L2 CDKL3 PCMTD2 ENTPD4 MTMR6 NFIB TRMT1L CLDN3 EEF1AKMT3 TBCEL TRMT10A STX3 FAM78A YRDC ALG9 WDFY1 RMND5A RHBDD1 ADAT1 STAU2 PARS2 ANXA8L1 ITGAV MAPK14 NMRK1 EVI5 TBC1D9 SLC1A5 ERO1A EFCAB14 RPIA TMEM230 TP53INP1 PRRG1 TRIM2 ANKEF1 RNF214 REPS2 MPZL2 ZNF586 ZBTB47 CMTM6 NQO1 DHX57 SLC48A1 RNF187 CDK6 RSPH3 GPR107 PLEKHA1 LCMT1 RFK RAC1 PPP1R37 TBC1D15 AMY1A KIAA1671 DISP2 RPGRIP1L ADI1 LAMP2 DLX2 DNAAF8 TBC1D20 ALG1 DDIT4 TMEM117 ZNF565 CARNMT1 ARL8B ZNF490 DIDO1 KLHL7 TECPR2 THRSP SARDH ANXA1 LCE1C TNFRSF1A CCDC90B COX16 ATMIN ZNF177 ARFIP1 ZZZ3 PTGR2 OCLN RABL2A CZIB ENPP5 QKI NUDT3 LAMP1 PLXDC2 SH3D19 CCDC57 C8G PBLD CD164 PPP3CA TRIQK EPHX2 MERTK ELK3 UTP25 MTA3 RAB15 TOR2A CAPZA2 HGSNAT AVL9 PSKH1 DPY19L4 MYH14 IDS HUS1 GCNA CRYZL1 CREBRF MEMO1 HEXIM1 USP31 CRABP2 TF FNTA IGIP USF3 MOV10 CYLD TSN OTUD1 SLPI CTNNB1 TSGA10 MFAP3 LYG1 JARID2 SGPL1 IQCK PPP2R3B NHLRC3 DNAJC16 EMC10 RNMT OSBPL2 LMBRD2 PHF6 PLPP1 PLPP6 MAP1LC3B MIA2 OVOL1 PHF10 IL11 CLYBL TCEANC SLK PLEKHB2 ZBTB1 NAA30 UTP23 CD59 ATG7 NIPSNAP3A ZBTB41 CATSPERB PHLDB2 ARMC8 LRPAP1 TBC1D22A RRAS UBR3 FBXO36 FMO4 QTMAN LHFPL6 ZCWPW1 PUM1 RCBTB2 SLC20A2 SELENOT OSCP1 PTMS PIGZ SDR39U1 ZNF554 HCCS CD2AP PRKCH ROCK1 DPY19L1 CLDN12 GAN COQ8A RPS27L COPZ1 ARL6IP5 GLRX5 ZNF624 MRPS6 SYTL2 ELF5 N4BP2L2 ZBTB5 BZW2 AGGF1 VAV3 ERMP1 DDX52 CLK1 ENDOD1 FRMD8 VPS26C TBC1D14 ARHGEF15 GXYLT1 ARHGAP8 THAP2 HIPK3 ATN1 CDC42 PNPLA4 ZDHHC20 DMXL1 ZNF559 REXO2 FNDC3B PCMTD1 ERMARD CCL24 CDNF SAMD4A MYCBP TNFRSF10B IL20RB TTC19 GAB1 TMEM38A ENOX2 TAB2 TMCO1 ZDHHC24 TRA2A LSG1 TUBA4B OTUD4 FCER1G PATJ ENTPD7 PIBF1 PLK3 ING4 ZNF185 IQGAP1 AHI1 LRRC37A3 TMEM80 SMAD1 PTPRJ ZNF518B ZNF268 VCPIP1 MOB1A YPEL5 SLC41A3 SECISBP2 SCFD2 PPL AASDHPPT PTPN1 AMFR TMEM106B TSLIG3A KICS2 LYST IPPK TMEM245 CD55 ORC3 CLN8 MT3 CYB561D1 RBM26 RRAGA CLN5 CCDC28A ATP11A LRRC23 GTF2B RAP1B S100A11 RABL3 RBM47 DNAJC19 DHRS1 PAFAH1B2 NALF2 ABRAXAS2 PREPL USP30 TMEM86A HSPB1 CX3CR1 USPL1 SYPL1 SETD7 PSORS1C2 MYO6 MAP2 ATG2B S100A9 FAM241A RNF121 DZANK1 MRAS PIGG FBXO32 WDR19 TBX19 STEAP3 SPTY2D1 KDSR ZNF597 RAB11FIP1 C22orf23 LAMB3 IL1RAP TMEM70 SLC35A2 TMEM242 FAM217B FBXO28 HERC4 SDCBP MKRN1 MEAK7 GABPB2 NARS1 DYRK2 TOM1L1 MPZL3 VAPA GTF2IRD2 DUSP3 GM2A GRAMD4 GRIK5 CNOT4 SLC41A2 IRF8 ZBTB20 PAFAH2 GABARAPL2 RAP2C ZNF251 MACROD2 DNAI7 GOLT1B AUH RNF145 AGTPBP1 MIGA1 RNF141 GALNT3 ANKRA2 OSER1 FAM178B CASC3 WASF1 SKIC3 PPP1R3E RPL35 SUGT1 MRS2 NUFIP2 TOR1AIP1 PPAT ACYP2 CCDC18 ATP6V1H MFSD11 POLR1F DNER ENPP4
